Paper: PMC12500515
Gene lists read by software from the paper's tables and supplementary files (Rummagene). Names were converted to human gene symbols, whatever the organism studied; row order is not kept.

Column: 18_2025_Article_5831.nxml-Table_1-Unnamed_0
Genes (8): TET3, MBD2, DNMT3L, MBD4, MBD3, TET2, DNMT3B, DNMT3A

Column: 18_2025_Article_5831.nxml-Table_3-Members_of_CRCs
Genes (10): CHD2, CHD9, CHD5, CHD6, A1CF, SRCAP, CHD3, CHD4, CHD7, CHD8
